Paper: PMC2876169
Gene lists read by software from the paper's tables and supplementary files (Rummagene). Names were converted to human gene symbols, whatever the organism studied; row order is not kept.

Column: 1477-7827-8-39.nxml--Target
Caption: Quantitative analysis of RELA, NFKB**1**  Primer and probe sequences used for quantitative RT-PCR analysisTNFRSF11ATLR4NFKB1RELANFKBIANFKBIB
Genes (6): NFKBIA, RELA, TNFRSF11A, TLR4, NFKBIB, NFKB1
